Paper: PMC12591324
Gene lists read by software from the paper's tables and supplementary files (Rummagene). Names were converted to human gene symbols, whatever the organism studied; row order is not kept.

Column: MOL2-19-3360.nxml-Table_1-Unnamed_0
Genes (8): CD44, CDH1, CDH2, CLDN4, EPCAM, FN1, VIM, ZEB1

Column: MOL2-19-3360-s006.xlsx-Sheet1-Target_gene
Genes (9): CD44, CDH1, CLDN4, FN1, MATR3, OCLN, TBP, VIM, ZEB1

Column: MOL2-19-3360-s005.xlsx-DE_protein_list-CAPAN-1_vs_PANC-1_adj_p-value_0_01_Log_FC_-2
Genes (209): AAMDC, ABCD1, ABCG2, ABHD12, ABT1, ADA, ADI1, AFAP1L2, AHNAK2, AKAP12, AKT1, AKT2, ALG6, ANPEP, APMAP, ARHGAP4, ATP6AP1, B3GAT3, BAG3, BASP1, CA8, CAP2, CAVIN1, CAVIN3, CCNB1, CD109, CD44, CD70, CD81, CD99L2, CDC20, CEND1, CENPF, CEP55, CERS5, CES1, CHCHD4, CKB, CLU, CMC4, COL11A1, COL18A1, COL5A2, COMMD4, COX15, CRABP2, CRIP1, CRTAP, CRYBG1, CTBS, CTDP1, CUTC, CYB5R2, CYP1B1, DBN1, DDX43, DES, ECD, EEPD1, EFHD1, EHD2, EMD, ENO3, EPDR1, ERAL1, ERAP2, ERCC6L, ESF1, FADS2, FAM50A, FBXO2, FHL1, FKBP10, FLYWCH2, FUNDC2, G6PD, GDI1, GGA1, GGPS1, GLA, GNAO1, GOPC, HMGA2, HMGB3, HMOX1, HPCAL1, IGF2BP1, IPO7, IRAK1, ITGA5, ITPR2, JPT1, KANK2, KIF11, KIF16B, KIF1A, KIF3A, KIF4A, L1CAM, LDHB, LGALS1, LMCD1, LOXL2, LXN, MAP1B, MAP2, MAP3K20, MAPRE2, ME2, MED18, MED29, MFGE8, MICAL1, MOSPD1, MPP1, MRC2, MRPS12, MRTFB, MSN, MSRB3, MT-ND1, MTRES1, MYEF2, MYPN, NDUFAF7, NES, NEXN, NFIC, NKRF, NME4, NMRAL1, NSRP1, NT5DC1, NUDT2, OCRL, OSBPL10, OSTM1, P3H2, P3H4, P4HA2, PABIR2, PADI2, PAK4, PCBD2, PDE5A, PHAX, PHLDA2, PIP4P2, PPP1R14A, PRAF2, PRCP, PRKCA, PTK7, PTMS, RAB34, RABIF, RBM3, RHOG, RHPN2, RRM2B, RRP8, RTL8A, RTN4IP1, RWDD1, SAMD4B, SBNO1, SEC63, SEMA4B, SERPINE1, SGSH, SKIC2, SKIC3, SLC16A3, SLC26A2, SLC29A1, SLC35F2, SLC9A6, SMAD2, SMARCD1, SMTN, SNCA, SPATS2, SPC24, SRGAP2, STOM, STXBP1, SUPT5H, SYNM, SYTL2, TACC2, TBCB, TBCE, TCEAL1, TFB1M, TIMM21, TIMM50, TIMM8A, TPP1, TPX2, TRIM21, TRPV2, TUBA1A, UBE2S, UPP1, VIM, VRK2, VWA1, ZC3H7B, ZNF593

Column: MOL2-19-3360-s005.xlsx-DE_protein_list-CAPAN-1_vs_PANC-1_adj_p-value_0_01_Log_FC_2
Genes (476): ABCB6, ABCC3, ABHD11, ACAA1, ACAD8, ACADS, ACOT11, ACSF2, ACSF3, ACSL5, ADAM10, ADAM8, ADAP1, ADD3, ADGRF1, ADGRG1, AGFG2, AGMAT, AGR3, AHCYL2, AK3, AK4, AKR1B1, AKR1C2, AKR1C3, ALCAM, ALDH1A1, ALDH1A3, ALDH2, ALDH3A1, ALDH5A1, ALDH6A1, ALOX5, ALPG, ALPP, ANKRD22, ANO1, ANXA10, ANXA3, ANXA9, AP1G2, AP1M2, AP3S2, APLP2, APOB, APOBEC3F, APOBEC3G, AQP5, ARHGAP18, ARHGAP27, ARHGDIB, ARPIN, ARRDC1, ASS1, ATL1, ATP1B1, ATP8B1, ATP9A, B3GNT3, BCAM, BCL2L15, BDH1, BDH2, BET1, BMPR2, BPGM, C1orf116, C6orf132, CAMSAP3, CAPN5, CAPS, CASK, CCDC25, CD46, CD47, CD58, CD74, CD82, CDA, CDC50B, CDCP1, CDH1, CEACAM5, CEACAM6, CEMIP2, CFB, CGN, CHD8, CHMP1B, CIB1, CLDN1, CLDN3, CLDN4, CLIC5, CMIP, CORO2A, CPVL, CREG1, CRIPT, CTPS2, CTSE, CTSH, CTSS, CXCL5, CYBA, CYP51A1, CYSRT1, CYSTM1, DAAM1, DAPK1, DBT, DCBLD2, DDR1, DDX60, DEF6, DENND4C, DGLUCY, DHRS1, DHRS11, DHRS3, DHRS4, DHRS7, DHRS9, DMBT1, DNAJA4, DOCK9, DPP7, DPYSL3, DTX3L, DUSP3, EFNB2, ELMO3, EML2, ENPP4, EPB41L1, EPCAM, EPPK1, EPS8L1, EPS8L3, ERBB2, ERN2, ESRP1, ETHE1, ETV6, EXD2, F3, FAM107B, FBLIM1, FBP1, FCGBP, FCGRT, FERMT1, FKBP11, FNTB, FTH1, FUT8, FXYD3, FYCO1, GABARAPL2, GALC, GALNT12, GALNT3, GALNT4, GAN, GATM, GBP2, GCNT3, GCSH, GDA, GDPD3, GLB1L2, GLS2, GLUL, GNPNAT1, GOLGA5, GOLM1, GPAT4, GPRC5B, GPX1, GRB7, GSTM3, GSTM4, GSTZ1, H1-0, HID1, HK2, HKDC1, HLA-B, HMGCS1, HNMT, HOOK1, HPDL, HPGD, HSD17B2, IDH1, IFI16, IFIT2, IFIT3, IFNGR1, IGFBP3, IL1RN, IL2RG, INPP1, INPP4B, ITGB8, ITM2B, ITM2C, ITPK1, KCNK1, KIAA1217, KLHDC7A, KRT13, KRT17, KRT23, KRT7, KRT72, KRTCAP3, KYNU, LAD1, LAMB2, LAMB3, LAMC2, LAPTM4A, LAPTM4B, LCN2, LCP1, LGALS3BP, LGALS4, LITAF, LMO7, LMTK2, LOXL4, LRATD2, LRP10, LZTFL1, MAB21L4, MACC1, MACROH2A2, MAFF, MAL2, MAOA, MAP4K4, MAP4K5, MAP7, MAPK13, MAX, MELTF, MFSD1, MFSD6, MGLL, MGST1, MGST2, MINDY2, MISP, MLPH, MLYCD, MME, MPZL2, MST1R, MTARC2, MUC1, MUC20, MUC4, MUC5AC, MVD, MYH14, MYO1D, MYO5C, NAGLU, NAPRT, NAT1, NBEAL2, NBR1, NCOA4, NDFIP1, NDFIP2, NDRG1, NDRG2, NISCH, NLRP2, NPEPL1, NUBPL, NUDT4, OASL, OPLAH, OSBPL2, OSBPL3, OXR1, P2RX4, PADI1, PALM3, PARP14, PARS2, PATJ, PCDH1, PDCD4, PDLIM5, PGPEP1, PHF2, PHLDB2, PIEZO1, PIGR, PKP2, PLA2G4A, PLAAT3, PLAT, PLAUR, PLD3, PLEKHA6, PLEKHA7, PLEKHB2, PLLP, PLPP3, PLSCR1, PLXNB2, PM20D2, PMEPA1, PNKD, PNKP, POF1B, POLB, PROM1, PROM2, PRPF38B, PRR15, PRSS2, PRSS8, PRTFDC1, PRXL2B, PSEN1, PSMB10, PTER, PTGES, PTGFRN, PTPRF, PTPRH, PTTG1IP, PYGL, RAB11FIP1, RAB17, RAB20, RAB25, RAB27A, RAB43, RAC2, RAI14, RASA1, RBM47, RDH10, REEP6, RHOD, RNASE1, RNASET2, RNF13, RNF149, RNF170, RPIA, RPL22L1, RPS27L, S100A14, S100A16, S100P, SAA1, SACK1H, SAMD9, SAV1, SCD5, SCEL, SCIN, SDC4, SDCBP, SDCBP2, SERINC3, SERINC5, SERPINB1, SERPINB5, SERPINB9, SFT2D3, SH2D3A, SH3BGRL2, SH3BP1, SLC16A7, SLC1A3, SLC27A2, SLC2A1, SLC2A10, SLC2A6, SLC33A1, SLC35C1, SLC37A2, SLC43A3, SLC44A1, SLC44A2, SLC44A4, SLFN5, SLPI, SMARCA4, SNCG, SNX18, SORT1, SP100, SPINT1, SPTBN2, SQLE, SRD5A3, ST14, STAP2, STARD10, STARD7, STAT6, STEAP2, STEAP4, STING1, STK11IP, STK39, STS, STX16, STX17, SYK, SYTL1, TACSTD2, TAX1BP1, TC2N, TCF25, TESC, TFF2, TGFBR2, TGM2, THBS1, THEM6, TINAGL1, TJP2, TJP3, TK2, TLR3, TM9SF1, TMBIM1, TMC4, TMEM238, TMEM35B, TMEM51, TMEM59, TMEM62, TMEM63A, TMOD3, TMPRSS2, TMT1A, TNFRSF10B, TNFRSF21, TNIP1, TNS4, TPD52L1, TRIP6, TRPM4, TSPAN1, TSPAN14, TSPAN6, TSPAN8, TST, TTYH3, UBE2L6, UGT1A10, UGT1A6, UGT1A8, UGT8, ULBP2, UNC13D, VANGL1, VEZT, VIL1, VILL, VPS13C, VPS45, WDR70, WFDC2, ZDHHC20

Column: MOL2-19-3360-s005.xlsx-DE_protein_list-MIA-PaCa-2_vs_PANC-1_adj_p-value_0_01_Log_FC_-2
Genes (279): ABCC1, ABCC3, ABCC4, ABCD1, ABCG2, ABHD15, ABHD6, ABLIM1, ACTN4, AFAP1L2, AGR2, AGRN, AKAP12, AKAP13, AKR1B1, AKT2, ALDH2, ALG6, ALPG, ALS2, ANPEP, AP1S3, APOE, APPL2, ARHGAP29, ARHGAP4, ARID1A, ASAH1, ASPH, ATP2B1, B4GALT1, BAIAP2L1, BASP1, CA8, CACNA2D1, CAV2, CAVIN3, CCN1, CCNDBP1, CD47, CD55, CD59, CD68, CD70, CD81, CDC50A, CDH2, CDH3, CEND1, CES1, CGN, CHCHD7, CKB, CLDN4, CLU, CMC4, COL11A1, COL18A1, CPD, CPNE1, CRABP2, CRIP1, CRYBG1, CTNNB1, CXADR, CYB5R2, CYP1B1, CYP2S1, DDX43, DERL1, DIAPH2, DOCK5, DPY19L1, DSG2, DSP, DUSP23, DYNLT3, ECH1, EDARADD, EEPD1, EFHD1, EHD4, EMC9, EPB41L2, EPCAM, EPDR1, EPPK1, ERAP1, EVPL, F11R, FADS2, FHL1, FLNC, FSCN1, G6PD, GALM, GALNT2, GALNT7, GDF15, GDI1, GGA1, GGPS1, GNAI1, GNAO1, GNAQ, GPRC5C, GULP1, HEG1, HFE, HLA-A, HLA-B, HLA-C, HMGA2, ICAM1, IFI30, IGF2BP1, IL18, IMPA1, ITGA3, ITGA5, ITGA6, ITGAV, ITGB5, JUP, KBTBD2, KCNAB2, KRT19, L1CAM, LAMA5, LAMB1, LAMC1, LDHB, LENG1, LGALS3BP, LMCD1, LPCAT2, LPGAT1, LRRC20, LSR, LUZP1, LXN, MAP1B, MAP2, MAP3K20, MAPRE2, MARCKS, MCAM, MDC1, MED29, MESD, MET, MFGE8, MICAL1, MICAL2, MISP, MOSPD1, MPP1, MRPS33, MRTFB, MSRB3, MYD88, MYO1B, MYO1E, NES, NEU1, NEXN, NFKBIB, NME3, NNT, NRP1, OAS3, OGFOD3, OS9, OSBPL10, OSTF1, P3H2, PABIR2, PADI2, PAK1, PAPSS2, PARD6B, PDE5A, PDLIM1, PDP1, PEG10, PGM2L1, PHLDA2, PIGO, PLEKHF1, PLEKHF2, PLEKHG2, PLOD2, PMM2, PMS2, POMT2, PPL, PPP1R13L, PPP1R14A, PPP3CA, PRKACB, PRKAG1, PRKCA, PSMB8, PSMB9, PTDSS2, PTK7, PYCARD, QNG1, RAB2B, REEP3, RHPN2, RIGI, RTKN, SAMD4B, SARS2, SCRN1, SEMA4B, SFN, SFXN3, SH3BGRL, SH3BP4, SHTN1, SKIC2, SKIC3, SLC12A7, SLC16A3, SLC26A2, SLC35F2, SMARCB1, SMTN, SNCA, SORL1, SPART, SPINT2, SQLE, SQOR, SQSTM1, STOM, STXBP2, SUPT5H, SYNJ2, SYNM, SYTL2, TAP1, TAP2, TAX1BP1, TBC1D8, TES, TGFBI, TIMM50, TJP2, TNFAIP2, TP53I11, TPBG, TPRG1L, TRIM16, TRIM21, TRIM47, TRIP4, TRPV2, TSPAN13, TSPAN15, TSPYL5, TUBAL3, TYMP, UBR1, UCKL1, UGDH, UPP1, VAMP8, VAPB, VMA12, VMA22, VPS26C, VPS35L, VPS37B, YBX2, ZC3H7B, ZNF185

Column: MOL2-19-3360-s005.xlsx-DE_protein_list-MIA-PaCa-2_vs_PANC-1_adj_p-value_0_01_Log_FC_2
Genes (159): ACAD11, ACSF2, ACSF3, ADARB1, ADI1, AK4, AKR1C2, AKR1C3, AKR1D1, ALDH1A1, ALDH5A1, ALDH6A1, ALDH7A1, ANKRD50, ANXA1, AP1G2, AP3S2, APOBEC3B, ARF5, ARG2, ASMTL, ASS1, BDH1, BIN3, BTBD2, CAAP1, CALB2, CALD1, CAVIN2, CBS, CCDC117, CCDC25, CD99, CDCA7, CHAC2, CHST4, CMIP, COL1A2, COQ8A, COQ9, CRAT, CRYL1, CSNK1E, CTH, CTPS2, CYBRD1, CYP27C1, DEF6, DHRS11, DOCK11, DTD1, E2F4, EPB41, EPHA4, ERI1, ERMP1, EXD2, FERMT1, FERMT2, FTH1, FTL, FYTTD1, GABARAPL2, GBE1, GINS2, GK, GLRX5, GOLGA5, GPAT4, GPSM1, GPX1, GPX4, GSTT2B, GTPBP6, GUSB, HEATR3, HPDL, IFIT3, IGFBP6, KATNB1, KLK6, LIPA, LRRC8D, MACROH2A2, MELTF, MGST1, MKLN1, MLF2, MLPH, MT1A, MT1E, MTARC2, NADK, NMT2, NPEPL1, ORC6, OSBPL3, P3H3, PAK2, PALD1, PALM, PAOX, PCDH1, PCK2, PDCD4, PHLDB2, PIEZO1, PINX1, PLA2G15, PLIN2, PM20D2, PODXL, POLA1, POLE4, PRPF38B, PRPS2, PRXL2B, PSD3, PTGES, PTPRF, PTX3, RAB27B, RAD51AP1, RANBP6, REEP4, REXO4, RNASET2, SELENOH, SEPHS1, SERPINB8, SERPINB9, SGO2, SLC25A29, SMARCA4, SOX9, SPRY2, SRR, STARD7, SUV39H1, SYNJ1, TBC1D2, TCF25, TFAP2A, TGM2, TK2, TM4SF18, TMEM9, TNFRSF6B, TP63, TRIP6, TSPAN1, TUBB2A, TXLNG, UAP1, UHRF2, WARS1, WDR70, WDR91, ZMIZ2

Column: MOL2-19-3360-s005.xlsx-DE_protein_list-MIA-PaCa-2_vs_CAPAN-1_adj_p-value_0_01_Log_FC_-2
Genes (619): ABCC3, ACAA1, ACAD8, ACOT11, ACOT8, ACSL5, ADAM10, ADAM8, ADAP1, ADD3, ADGRF1, ADGRG1, AGFG2, AGMAT, AGR2, AGR3, AGRN, AKR1B1, ALCAM, ALDH1A3, ALDH2, ALDH3A1, ALOX5, ALPG, ALPP, ANK3, ANKRD22, ANO1, ANXA3, ANXA4, ANXA8, ANXA9, AP1M2, AP1S3, APLP2, APOB, APOBEC3F, APOL2, APPL2, ARF4, ARFRP1, ARHGAP18, ARHGAP27, ARHGDIB, ARHGEF16, ARID1A, ASAH1, ASPH, ASS1, ATL1, ATP1B1, ATP2B1, ATP6V0A1, ATP9A, B3GNT3, B4GALT1, BAIAP2L1, BCL2L15, BDH2, BET1, BKGD, BMPR2, BPGM, C1GALT1, C1orf116, C6orf132, CAMK2G, CAMSAP3, CAPN5, CAPS, CARMIL1, CASK, CASP7, CCN1, CD2AP, CD46, CD47, CD55, CD59, CD63, CD74, CD82, CDA, CDCP1, CDH1, CDH2, CDH3, CEACAM5, CEACAM6, CEMIP2, CFB, CGN, CHKA, CIB1, CKMT1B, CLDN1, CLDN3, CLDN4, CLDN7, CLMN, CLPTM1L, COG2, CORO2A, COXFA4L3, CPD, CPNE1, CPVL, CRABP2, CRIP1, CSF1, CTNNA1, CTNNB1, CTSE, CTSH, CTSS, CXADR, CXCL5, CYBA, CYP2S1, CYSRT1, CYSTM1, DAAM1, DAPK1, DCBLD2, DCUN1D3, DDAH1, DDR1, DDX60, DGLUCY, DHCR24, DHRS3, DHRS9, DMAC2L, DMBT1, DNAJC5, DOCK5, DOCK9, DPY19L1, DSG2, DSP, DUOX2, DUSP23, DYNLT3, EHD4, ELF1, ELMO3, ENPP4, EPB41L1, EPCAM, EPPK1, EPS8L1, EPS8L2, EPS8L3, ERBB2, ERLEC1, ERN2, ERO1A, ESRP1, ESRP2, ETV6, EVPL, F11R, F3, FAM107B, FAM174B, FARP1, FBP1, FCGBP, FCGRT, FKBP11, FLNB, FUCA1, FUT8, FXYD3, GALM, GALNT12, GALNT3, GALNT4, GALNT6, GALNT7, GATA3, GATM, GBP2, GCNT3, GDA, GDAP1, GDF15, GDPD3, GFPT1, GLB1L2, GLCE, GLS2, GLUL, GMPPA, GMPPB, GNAQ, GNE, GNG12, GOLM2, GPR107, GPRC5B, GPRC5C, GRB7, GSDMD, GSTM3, GSTM4, GULP1, HFE, HGFAC, HID1, HIP1R, HKDC1, HLA-A, HLA-B, HLA-C, HLA-DRA, HLA-E, HMGA2, HMGCS1, HNMT, HOOK1, HPGD, HSD17B2, HSD17B8, HSPA2, ICAM1, IDH1, IFI16, IFI30, IFIT1, IFIT2, IFNGR1, IGF2BP1, IGFBP3, IL18, IL1RN, IL6ST, INPP1, INPP4B, IREB2, ISG15, ITFG1, ITGA3, ITGA6, ITGAV, ITGB5, ITGB8, ITM2B, ITM2C, JAK1, JUP, KBTBD2, KCNK1, KIAA0319L, KIAA1217, KLHDC7A, KRT13, KRT17, KRT19, KRT23, KRT7, KRT72, KRTCAP3, KYNU, LACTB2, LAD1, LAMA5, LAMB1, LAMB2, LAMB3, LAMC2, LAMTOR5, LAPTM4A, LAPTM4B, LCN2, LCP1, LDAF1, LDLR, LEMD3, LGALS3BP, LGALS4, LGALS9, LITAF, LMTK2, LOXL4, LPCAT2, LRATD2, LRP10, LRRC1, LSR, LXN, LYPD2, LZTFL1, MAB21L4, MACC1, MAFF, MAL2, MANF, MAOA, MAP7, MAPK13, MARCKS, MESD, MET, MFGE8, MFSD1, MFSD6, MFSD8, MGAT5, MGLL, MGST1, MGST2, MICAL2, MINDY2, MISP, MLKL, MLYCD, MME, MPZL2, MSMO1, MST1R, MTFP1, MUC1, MUC13, MUC20, MUC4, MUC5AC, MYD88, MYH14, MYO1B, MYO1D, MYO1E, MYO5C, NAPRT, NBEAL2, NCOA4, NDFIP1, NDFIP2, NDRG1, NDRG2, NHSL3, NLRP2, NME7, NNT, NUBPL, NUCB1, OAS3, OASL, OCIAD2, ORMDL2, ORMDL3, OS9, OSTF1, OXR1, P2RX4, P4HTM, PADI1, PAK1, PALLD, PALM3, PALS1, PAPSS2, PARD6B, PATJ, PAWR, PDE4DIP, PDLIM1, PDP1, PDXDC1, PEG10, PFKFB2, PGM2L1, PGPEP1, PIGR, PIP4K2C, PKLR, PKP2, PLA2G4A, PLAAT3, PLAT, PLEC, PLEKHA6, PLEKHA7, PLEKHB2, PLEKHF1, PLEKHF2, PLLP, PLOD2, PLPP3, PLS1, PLSCR1, PLXNB2, PMEPA1, PML, PMM2, PNKD, POF1B, POLB, POMGNT2, PON2, PPL, PPM1A, PPP1R13L, PPP1R1B, PPP3CA, PRKACB, PRKAG1, PRKCD, PROM1, PROM2, PRR15, PRSS8, PSEN1, PSMB10, PSMB8, PSMB9, PTGES, PTGFRN, PTK2B, PTPRH, PTPRK, PYCARD, QNG1, QSOX1, RAB11FIP1, RAB17, RAB20, RAB27A, RAB8B, RAC2, RAI14, RASA1, RBM47, RDH10, REEP3, RHOB, RHOD, RNASE1, RNF13, RNF149, RNF170, RPL22L1, RTKN, RXRA, S100A14, S100P, SAA1, SACK1H, SAMD9, SAV1, SBF1, SCEL, SCIN, SCRN1, SCRN2, SDC4, SDCBP2, SDR16C5, SEC24D, SEL1L, SEMA3C, SERINC3, SERINC5, SERPINB1, SERPINB5, SEZ6L2, SFN, SFXN3, SGPL1, SH2D3A, SH2D4A, SH3BGRL, SH3BGRL2, SH3BP1, SH3BP4, SHTN1, SLC11A2, SLC12A2, SLC12A7, SLC16A7, SLC1A3, SLC1A4, SLC27A2, SLC2A1, SLC2A10, SLC2A6, SLC33A1, SLC35A2, SLC35C1, SLC37A2, SLC39A11, SLC43A3, SLC44A1, SLC44A2, SLC44A4, SLC46A1, SLCO4A1, SLFN11, SLFN5, SLPI, SMARCA2, SMARCB1, SNCG, SOD2, SORL1, SORT1, SPAG1, SPINT1, SPINT2, SPPL2A, SPRYD7, SPTAN1, SPTBN1, SPTBN2, SQLE, SQSTM1, SSH3, ST14, ST3GAL4, STAP2, STARD10, STBD1, STEAP2, STEAP4, STING1, STK39, STS, STXBP2, SYK, SYNGR2, SYTL1, SYVN1, TACSTD2, TAP1, TAP2, TAX1BP1, TBC1D17, TC2N, TCEA3, TDRD7, TES, TESC, TEX264, TFF2, TGFBR2, THBS1, THEM6, TINAGL1, TJP1, TJP2, TJP3, TLN2, TLR3, TM9SF2, TMBIM1, TMC4, TMEM101, TMEM238, TMEM35B, TMEM51, TMEM59, TMEM63A, TMEM87A, TMPRSS2, TMT1A, TMT1B, TMX2, TNFAIP2, TNFRSF10D, TNFRSF21, TNIP1, TNS4, TP53I11, TP53RK, TPBG, TPCN1, TPRG1L, TRAM1, TRIM16, TRIM4, TRIP4, TRPM4, TSC22D4, TSPAN13, TSPAN14, TSPAN15, TSPAN6, TSPAN8, TTYH3, TUBAL3, TYMP, UBA7, UBE2L6, UBR1, UGDH, UGT1A10, UGT1A6, UGT1A8, UGT8, ULBP2, UNC13D, UPP1, VAMP8, VANGL1, VAPB, VIL1, VILL, VMA12, VMA22, VPS13C, VPS50, WDFY1, WFDC2, XDH, YIPF3, YIPF4, ZDHHC20, ZNF185, ZNF592

Column: MOL2-19-3360-s005.xlsx-DE_protein_list-MIA-PaCa-2_vs_CAPAN-1_adj_p-value_0_01_Log_FC_2
Genes (166): AAMDC, ACAD11, ADI1, ALDH1A1, ALDH7A1, ANXA1, APIP, ARRB2, ASMTL, B3GAT3, BACC1, BIN3, BTBD2, CALB2, CAP2, CARM1, CARS2, CAVIN1, CAVIN2, CBS, CCNB1, CD109, CD44, CD99, CDC123, CDC20, CDC34, CEP55, CHAC2, CHCHD4, COL18A1, COL1A2, COL5A2, CRTAP, CTH, CYBRD1, CYP27C1, DES, DESI1, DNMBP, DOCK11, DOP1B, EHD2, ENG, EPHA4, ERAL1, ERC1, ERCC6L, ERI1, ERRFI1, ESF1, FAIM, FASTKD5, FECH, FERMT2, FKBP10, FLYWCH2, FMNL2, FTL, GK, GLA, GOPC, GSTT2B, GTPBP6, HDAC6, HEATR3, HINT1, HOMER3, IRAK1, JUN, KIF11, KIF1A, KIF20A, LARP6, LGALS1, LOXL2, LPXN, LYRM7, MAN2A1, MAP2K4, MCRIP2, ME2, MIS18A, MLF2, MSN, MT-ND1, MT1A, MT1E, MT2A, MTCL2, MTRES1, MYEF2, MYPN, NCBP2AS2, NDUFAF7, NFIC, NKAP, NMT2, NSD2, NT5E, OTUD5, P3H3, PALD1, PALM, PCBP4, PHAX, PINX1, PLIN2, PODXL, POLA1, PPM1F, PRNP, PSAT1, PTMS, PYGB, RAB27B, RAB34, REXO4, RIPOR1, RWDD1, SBNO1, SELENOH, SEPHS1, SERPINB8, SGSH, SKA3, SLC25A29, SMC6, SMS, SOX9, SPC24, SPRY2, SPRY4, SRGAP2, STK17A, STMN3, STOML2, STXBP1, SUV39H1, SYT1, TACC2, TAGLN, TASOR2, TBC1D13, TCEAL4, TFAP2A, TM4SF18, TNFRSF6B, TP53, TP63, TPP1, TUBB2A, TXLNG, TXNL1, TYMS, UAP1, UBA1, UBP1, UQCRH, USP11, VARS2, WRAP53, WWTR1, XRCC4, ZMIZ2, ZMYM3
